Paper: PMC11024446
Source: Rummagene, which extracts columns of genes from supplementary tables. Genes are given as human symbols even where the study used another organism, and not in the table's order.

Column: fcvm-11-1337679.nxml-Table_1-Receptor
Genes (6): CD36, LDLR, LRP1, LRP8, OLR1, VLDLR
